Paper: PMC10334523
Source: Rummagene, which extracts columns of genes from supplementary tables. Genes are given as human symbols even where the study used another organism, and not in the table's order.

Column: 12967_2023_4301_MOESM7_ESM.xlsx-Table_S4-Table_S4_Difference_on_HLA_gene_expression_between_healthy_and_DMD_samples
Caption: normal histology, histo-enzymology, and immunohistochemistry at the time of muscle biopsy assessment (Additional file **7**)  Additional file 7: Table S1. Clinical background information of the human participants. Table S2. Difference on immune related gene sets between healthy and DMD samples. Table S3. Difference on immune cell infiltration fraction between healthy and DMD samples. Table S4. Difference on HLA gene expression between healthy and DMD samples. Table S5. m6A RNA methylation regulators. Table S6. Expression diversity of m6A regulators. Table S7. Correlations between m6A regulators and transcription factors. Table S8. Univariate logistic regression of m6A regulators. Table S9. LASSO regression coefficient. Table S10. Correlation between m6A regulators and immune related gene sets. Table S11. Correlations between m6A regulators and immune cell infiltration fraction. Table S12. Correlation between m6A regulators and HLA gene. Table S13. m6A modification patterns. Table S14. m6A related genes. Table S15. Change of sample attributes
Genes (12): HLA-A, HLA-DQB2, HLA-E, HLA-F, HLA-DMA, HLA-C, HLA-DPA1, HLA-DRA, HLA-B, HLA-DPB1, HLA-G, HLA-DMB

Column: 12967_2023_4301_MOESM7_ESM.xlsx-Table_S5-Table_S5_m6A_RNA_methylation_regulators; 12967_2023_4301_MOESM7_ESM.xlsx-Table_S6-Table_S6_Expression_diversity_of_m6A_regulators; 12967_2023_4301_MOESM7_ESM.xlsx-Table_S7-Table_S7_Correlations_between_m6A_regulators_and_transcription_factors; 12967_2023_4301_MOESM7_ESM.xlsx-Table_S10-Table_S10_Correlation_between_m6A_regulators_and_immune_related_gene_sets; 12967_2023_4301_MOESM7_ESM.xlsx-Table_S11-Table_S11_Correlations_between_m6A_regulators_and_immune_cell_infiltration_fraction; and 1 more
Genes (26): EIF3A, IGF2BP3, CBLL1, YTHDF3, G3BP1, PCIF1, PRRC2A, FMR1, WTAP, RBM15, METTL3, ZC3H13, FTO, HNRNPC, YTHDC2, HNRNPA2B1, YTHDC1, ZCCHC4, YTHDF1, G3BP2, LRPPRC, RBM15B, ELAVL1, IGF2BP2, YTHDF2, METTL5

Column: 12967_2023_4301_MOESM7_ESM.xlsx-Table_S7-Unnamed_1
Genes (292): CBX2, HDAC6, SNAPC4, NFYA, KDM4C, STAT5B, MAX, NR5A2, HNF1B, CIITA, IKZF1, DYRK1A, SMC1A, STAT1, GRHL2, FLI1, GTF2B, STAT5A, ZBTB17, BRCA1, ASH2L, PPARD, NFE2, HNF4A, SNAPC2, FOXM1, LMNA, NR2F2, SOX2, MECP2, GTF2F1, CDX2, SREBF2, SREBF1, ERG, FOS, YY1, POLR2B, LMNB1, SOX4, EED, ATF7, HIF1A, YAP1, FOXP3, HOXC11, ASCL1, NRF1, PAF1, RELA, BMAL1, TBL1XR1, HCFC1, TAT, CHD8, RCOR1, SPIB, MITF, RARA, BRF2, IRF4, TCF7L1, TCF21, RXRG, TEAD4, NR2F1, CREBBP, E2F4, MBD3, CDK7, E2F3, MAZ, ELK4, CBFB, PRKDC, KDM6B, PML, BRF1, TFAP2C, GATA4, EHF, VEZF1, STAT4, JUNB, IRF5, POLR3G, SMARCB1, HNF4G, IRF1, TTF2, PDX1, NFIC, RBBP5, STAT2, GTF2I, AR, TP53, GATA6, CBX8, CEBPA, FOXA1, SOX9, FOSL1, SFPQ, CDK9, NSD2, SMC3, JMJD1C, CDK8, DNMT1, LMO2, RING1, ESRRA, BRD1, TCF7, RBL2, PHF8, NFYB, SIX5, SETDB1, RARG, TAF1, SMARCA4, EGR2, POU2F1, OGT, STAT3, SMAD1, GABPA, MAF, SP2, JMJD6, EZH1, PPARG, TAL1, LEF1, TFAP2A, GATA3, SFMBT1, CTNNB1, RXRA, SOX17, PIAS1, ETV1, BRD3, NIPBL, CBX7, SCML2, SMAD3, MEF2A, CDK2, KDM5B, KDM1A, EMX1, IRF3, NR1H2, ATF1, LYL1, SMARCC1, HIRA, CUX1, MYC, TRIM28, SIRT6, FOXO3, NR2C2, STAT6, NFATC1, PBX3, EPAS1, VDR, SRC, MBD2, CBX3, GATA2, PAX3, ETS1, MAFK, SF1, ADNP, ATF2, HEY1, WWTR1, RNF2, RFX5, BATF, ZBTB33, PBX1, ELL2, SMAD2, ARNT, POLR3D, TBP, ELF1, BRD4, HOXB13, UBTF, CENPA, BACH1, MYB, KAT2B, MXI1, SUPT5H, USF2, HDAC2, TCF12, SNAI2, XBP1, EPO, DNMT3A, NR3C1, LHX2, JUN, EHMT2, MYBL2, SMARCC2, ATF4, TF, TEAD1, TP63, JUND, BRD2, H2AX, PRDM1, E2F1, SPDEF, FOXO1, NCOR2, PAX5, ARID3A, BACH2, HSF2, KLF4, EZH2, RB1, FOXA2, NCAPG, HOXB7, E2F6, EGR1, HDAC1, SSRP1, HDAC3, KDM5A, EP400, SRF, ERCC6, GREB1, CHD7, RAG1, MEF2C, CEBPB, MEIS1, NANOG, MED12, CBX5, GATAD1, BCL6, TERF1, KLF5, KDM3A, CHD1, THAP11, RUNX1T1, RFX2, BCL11A, SUMO1, MAFF, ESR1, TP73, KLF11, NR4A1, NOTCH1, ELK1, KAT5, AFF4, BHLHE40, RBPJ, SMAD4, CHD2, MYH11, ELF5, RYBP, ATF3, TERF2, FOSL2, TCF7L2, HSF1, KDM5C, PAX6, JARID2, SAP30

Column: 12967_2023_4301_MOESM7_ESM.xlsx-Table_S8-Table_S8_Univariate_logistic_regression_of_m6A_regulators
Genes (27): PRRC2A, LRPPRC, G3BP2, IGF2BP2, METTL3, YTHDF3, PCIF1, CBLL1, G3BP1, RBM15, YTHDC2, YTHDF1, EIF3A, WTAP, IGF2BP3, HNRNPC, HNRNPA2B1, FMR1, RBM15B, ELAVL1, YTHDF2, YTHDC1, ZCCHC4, FTO, ZC3H13, ID1, METTL5

Column: 12967_2023_4301_MOESM7_ESM.xlsx-Table_S9-Table_S9_LASSO_regression_coefficient
Genes (7): LRPPRC, ZCCHC4, G3BP1, YTHDC1, IGF2BP3, FMR1, FTO

Column: 12967_2023_4301_MOESM7_ESM.xlsx-Table_S14-Table_S14_m6A_related_genes
Genes (222): DRG1, HDGF, SDHC, NDUFC1, MRPL49, KLC1, MAPKAPK2, AGRN, CNBP, AP1AR, ATP6V0D1, DNAJA2, RNF34, YWHAH, SLC35B1, XRCC6, RBBP4, NDST1, GPBP1L1, PSMB4, DDX19A, SUMO3, SCYL2, PDS5B, ACTB, GNA11, UBE3C, RER1, RBX1, DHX16, CIAO2B, VDAC2, CUX1, PCBP2, PRPF8, ELP3, HIGD2A, BANF1, TMEM33, SAP18, NCK2, NUFIP1, ENTREP1, HCCS, ELAVL1, OAZ2, GAA, RTRAF, INF2, FEV, OXLD1, NEK4, DNAJA3, HK1, PSMB1, UFSP2, SNRPB, IARS1, KLHDC3, EIF2B4, RAB5B, SZRD1, PFDN2, PPA1, GINS1, ATP5F1C, ERI3, EDEM3, PCBP1, VAV3, C19orf53, PARP1, NECAP1, CYB5R3, TRIAP1, AP3D1, DCTN3, ZNF507, AFG3L2, RAD23A, MLXIPL, ABCF2, TMEM230, MKNK2, PIK3R2, PSMD14, VDAC1, RECQL4, PIGK, ENSA, RPL30, ACOT8, EIF4B, BRIP1, ITGB8, CHTOP, ZBED1, RPL22, FLII, APOBEC2, ILF3, DDX23, MRPL13, ARL6IP5, SLC25A3, ZDHHC4, JAG2, GPKOW, DDX3Y, SLC37A4, TBC1D12, CTBP1, ATRAID, DNMT3B, PIK3C3, RNF123, PA2G4, EMC6, PSMF1, LSM3, DHPS, FAM110B, EIF3L, BBLN, OAZ1, RPL27, PEBP1, PGLS, TMED2, PPP2R2D, AP2M1, ILRUN, TMEM147, MADD, PSMA7, CCT7, ILK, RPS15, STIP1, UBA52, JTB, TMOD1, RPL11, STX17, ATP6V0C, VTI1B, SCAMP3, NRDC, BUD23, CCT4, YBX1, WDR83OS, PSMA1, RPLP0, PSMB6, GSTO1, LCMT1, GDE1, C8orf33, GPS2, ADD1, TSG101, NGRN, EIF4G1, INPP5A, MAPKAP1, DOHH, LSM12, ATF4, GNPAT, PSMC3, HSBP1, PDIA6, POLR2J, RNF126, RPL10A, PSMD4, SYCE1L, THAP11, CARS1, PSMD2, UCHL3, ACOT13, NRBP1, ARAP1, TELO2, RELA, NDUFAF3, MAPK8IP3, LTB4R2, KEAP1, NBAS, CHMP2A, PSMC5, AKAP1, ZDHHC7, SUPT4H1, MRPL9, NAPA, PSAP, PARK7, PACC1, HAUS3, UQCRC2, POLR2E, FTH1, GMPR, YBX3, DNASE1L1, PTS, ABCA3, EIF2B3, PLEKHM2, COPS6, COA3, HADH, VPS4A, TRIM8, ATP5MG, SEC13, FAF1, COPS3
